Paper: PMC12901117
Source: Rummagene, which extracts columns of genes from supplementary tables. Genes are given as human symbols even where the study used another organism, and not in the table's order.

Column: 41398_2026_3808_MOESM12_ESM.xlsx-Supp_Table_S10B-Unnamed_1
Genes (621): COMMD7 HPCA SRGAP2 RGS7BP ARHGAP44 ARMCX2 EGR3 WWC1 KIF5A ADGRB2 MCHR1 NACC1 PPP2CB RASSF5 SSTR1 NREP SYT12 ZBTB33 DDX24 NCAN ADAM19 PDCD11 DPY19L3 CAMK1 PARK7 PRKCB CACNG3 CELF4 FBXO21 ACOT7 PCDH20 SSB AGRN B3GALT6 NRG3 CX3CL1 NECTIN1 LPCAT4 RIMS2 GGCT COL5A3 SETBP1 SMDT1 PLEKHF2 MSMO1 ACAA2 CACNB1 FAM219B SPCS3 RGS4 FLYWCH2 RPH3A STK32C BRAP RABGGTA RBBP9 EI24 EEIG2 DIRAS2 LBH EPHB2 CWC15 DAGLA NECTIN3 GMDS KL KCTD17 NOL4L BDNF GALNT11 CEBPB SLC35G1 RITA1 CAMK2B LRFN4 ARK2C SRP68 KCNA1 GPR137 SESN1 PLPPR2 LPCAT1 INKA2 PARD6A RAB3A ALPL CAP2 HMGCS1 FAM131A BASP1 MARCHF4 ATP1A3 GALNT9 DPF1 RASGRF1 PPARG CXCL5 EIF1 PLCL2 ABRACL ARL4D PTPRN2 LRP8 ORC3 ANKRD52 ITPKA TMEM158 DDX6 AFAP1 ZNRF1 ANKS1A DHRS7 STRIP2 NMU MAN1A1 CLPB TRIB2 KCNS3 ATP1B1 SLC17A7 MARK2 TTYH3 KCNH3 TRAF3 ERGIC1 FABP3 NPTX2 VIPR1 RPL35A SAMD5 SLC8A3 DGKZ PHF20 KCNK4 ZFX OSBP2 NPTN RMND5B EFNB3 STOM TMEM240 GRIK3 CELF5 KCNG1 WNT7A SLC24A3 RMI1 MCL1 ETV5 SFXN1 GSE1 PLPPR1 ETV1 TGFBR3L TMEFF1 RAP1GAP LGI2 HMGCLL1 MRFAP1L1 RIDA RNF123 FAM174A TMEM169 STK26 FMN1 ERICH3 RBBP7 GABRD SQLE ACTR3B TMEM198 VAV2 IGFBP6 AZI2 MMD ASAP2 NDC1 LAPTM4A ABI1 ATP2B2 PARM1 PPEF1 PDE2A SH3RF1 SRF RAPH1 RPS5 STK40 MCAT USP12 ADRA2A C8orf34 TMEM184B FBXO9 MN1 ATG16L1 EPB41L5 DIS3 TWF2 CDH18 RLF SMIM10L1 CNN3 BTG1 HOMER1 SERP1 PCBP2 GATD1 STX1A KCNH2 SPARCL1 HMCES PLXNA1 NGEF STARD4 KCNK2 PPP1CA USP1 APBB3 TMEM38A ASPHD2 WSB2 DUSP14 MEIS3 PPP6R1 APBB1 HSPBP1 PRKCZ COMMD2 LIMD2 HIVEP2 NECAB1 NAT14 FMN2 NT5DC3 CNOT8 ZBTB18 TPP1 CDK5R2 RPUSD1 CARMIL3 SERINC3 MARK1 BEGAIN ACTN1 ARL6IP1 CYP24A1 CUL1 HIF1A TMEM183A DESI1 CACNB3 PDHB ARHGAP20 SULF2 SYP IGF1 PAFAH1B1 RPL34 FMNL1 CACNA1H CEBPD ZNF521 HNRNPK EXTL1 PAIP2 CDK5 SBDS MAT2B ADCK5 FTO CORO1A CDKN2D SERTAD4 CDK8 ATXN7L2 LUZP2 THY1 KCNF1 AREL1 MBD4 RIMOC1 ELFN1 TUBB3 SEZ6 SELENOT MGAT4B TSC22D3 LUM OGA LYPLA2 SORBS2 ADAMTS8 GNAL EBAG9 PINK1 PTMS GAS2L1 RASGRP1 CACNA1G RAB3D TLCD3B C6orf141 FGF2 LYPD8 BBLN MAP1LC3B SLC8A2 CYC1 CIT CNR1 NDRG4 CXADR KIF21B ICMT CCNY MDGA1 ANXA7 SLC60A1 RAB40C RTN4R ARHGEF2 CCNA1 ASPH GABARAPL2 TPST1 TUBB KCNIP3 B3GNT2 SBK1 MVD LYPLA1 BOP1 AHCTF1 BAD UST ULK3 PTPRS PLEKHM3 SMAD1 ISLR2 KLF16 ZSWIM4 XRCC5 PPP1R37 RFK B4GALT2 CSPG5 PCP4L1 HSPA12A TMEM63B CSNK1G2 EIF3H HNRNPD RTN2 MRFAP1 DIO2 ACAT2 CLPTM1L SMARCA1 ARPC2 GLCE NPM3 RIPOR1 CCDC184 TBC1D9 OSBPL3 TSG101 NYAP1 CRMP1 FSCN1 WNT7B PCDHGC5 LARGE1 RTN4RL2 TTPAL SSBP4 IRGQ PGP LDLRAD4 PHF24 LRRN2 RPL26 R3HDM2 FBLN2 RIMKLA NDRG3 OGFR FEM1C ABLIM3 BAG3 MPPED1 SLC1A6 STRN4 NRSN2 XYLT1 AHCYL1 PPP1R14C QARS1 PSMD10 UBE2QL1 DHCR24 DOK6 RNF19A TP53BP2 CALM1 RFTN1 RBBP5 REEP1 NEURL1 CLSTN3 NRXN2 GKAP1 TUBB2A CIRSR ADAM11 RHOBTB2 MFHAS1 CNBP FLRT1 MON1A SPEF1 NETO2 PCSK2 PIM1 GNPTAB CPNE5 TIPRL KIF3C DCLK1 B4GALNT1 EGR1 LINGO1 GNG7 LMO4 TSPAN17 EIF1B ZDHHC8 ADGRB1 PTPN9 PNPLA3 ANXA6 SNRNP27 SREBF2 MARF1 SLC32A1 GRAMD4 OSMR ABCC12 MMP17 FAM171A2 SYNPO VASH1 CLU BTF3 NSMF YAP1 PALLD IGSF21 RPL15 ATP6V0B AKAP5 DNAJB5 MAPK11 EXPH5 BRINP1 JPT1 FGD1 SOBP JAKMIP1 GALNT8 ADGRB3 NTNG2 AMOTL1 RPS7 SMAD5 DLG3 SLC27A4 HMGCR SLC29A4 CALU IL34 ATAD2 FZD1 CYCS MRPL28 SCN3B MTPN GOLGA5 GADD45A MAFG UCK2 KCNK1 SLC25A22 SMAD3 FJX1 CLDN1 PAIP1 ADISSP TPD52 SST TBC1D30 FLII SNX25 REEP2 BMAL2 EFR3B RXRB B3GNT7 CELF3 POMGNT1 GYG1 SYTL2 NIPSNAP3B ZFAND1 TOLLIP NNAT CKAP2 RABGAP1 EPHB3 PCDHAC2 ADCK1 EAPP MYH10 RGS8 RPA1 MCRIP1 PHACTR1 RAB35 SMURF1 UBE2Q2 SYNGAP1 CHRM2 TACC2 APEH BCL11A CACNG4 TUBA4A TTC9B YWHAE KCNC3 GABARAP MGST1 ZNF467 FREM3 GLT1D1 CBARP GBA2 PDXP LRTM2 MYADM RAB15 GPR26 DGAT1 CYP26B1 ABCA7 TRIM3 TNFAIP1 P2RX5 SOX4 SCAP FUNDC1 IMPA1 LRRC4 LDB2 COPS9 TXNL4A SH3BGRL S100A9 PITPNM2 MCM6 FSD1 SENP6 UTP18 DOK5 ARPP19 SYT3 HIPK3 CHRNA4 PLPPR4 EIF3E CCND2 C19orf12 DNMT1 SYT5 RPS27A GNAO1 GRIK4 PAICS DBNDD1 NWD2 FASN STK24 TBC1D22B MAP3K5 NECAB3 CDC5L RTL6 KCNN1 SYNGR3 CYB561D1 GPR158 IL6ST TCF7L2 RALA TMEM121B GALNT14 SMPD3 APBA2 SLC2A6 R3HDM4 SLC46A3 PRXL2A TSC22D1 ADAP1 OLFM1 AMDHD2 RAD1 PAK5 H1-2 H2AZ2
